Paper: PMC6203711
Source: Rummagene, which extracts columns of genes from supplementary tables. Genes are given as human symbols even where the study used another organism, and not in the table's order.

Column: 41467_2018_6931_MOESM7_ESM.xlsx-S_Data_4-Unnamed_5
Caption: 66 genes were mutated in human NASH-HCCs, including 5 calcium signaling genes (Supplementary Data **4**)  Supplementary Data 4
Genes (38): ADAM29 ADGRV1 ANKFY1 BLTP3A CACNA1D CACNA1H CDH23 COL7A1 CUL9 DNAH5 ENOX1 EPHA8 FAT2 FAT4 FCGBP GAB2 GSE1 HIVEP3 ITPR1 KLHL26 KMT2D KNDC1 MATN4 MICAL3 MTOR NBEA PCDH15 PCLO PDE4DIP RBP3 RYR1 RYR2 SDK1 SLC4A3 TMEM63A TRPV2 VCAN ZFR2

Column: 41467_2018_6931_MOESM5_ESM.xlsx-S_Data_2-Unnamed_10
Caption: in other human cancers, such as Mtor13, Sdk114, Braf15, Pik3cb16, Ctnnd117, Ctnna318, Akt319, and Nos**2**  Supplementary Data 2
Genes (68): ABCC2 ADAM29 ADGRV1 ANKFY1 BLTP3A CACNA1D CACNA1H CCNJL CDH23 CEP152 COL7A1 CUL9 DNAH5 ENOX1 EPHA8 FAT2 FAT4 FBXO43 FCGBP FN3KRP GAB2 GSE1 HELZ2 HID1 HIVEP3 HRAS ITPR1 JAM2 KCNB2 KIF3C KLHL26 KMT2D KNDC1 LTBP3 MATN4 MB MED1 MICAL3 MTOR NBEA OBSCN P2RX1 PCDH15 PCDHA8 PCLO PCNX2 PDE4DIP PDIA6 PHACTR4 PKD1L3 PLEKHA6 PRKDC RBM20 RBP3 RXFP1 RYR1 RYR2 SDK1 SLC4A3 SORCS1 STAG3 TMEM161A TMEM63A TRPV2 TTN VCAN ZAN ZFR2
